Gene lists read by software from the paper's tables and supplementary files (Rummagene). Names were converted to human gene symbols, whatever the organism studied; row order is not kept.

Genes (18): H1-5, PCSK6, ABCB6, MKI67, GGA2, VWA3A, EHBP1L1, COL15A1, ZFPM1, PHF3, NPVF, UNC79, MCCC1, CUZD1, MID1, ZNF474, PKD1L2, ABCA10
Column: 41467_2023_Article_43726.nxml--Overlapped_Closest_genes_distance_away
Caption: Further classification of our study cohort as HRPCa (ISUP \documentclass[1**2**)  Top associated variants (P < 5E−04) from the age-adjusted logistic regression with high-risk prostate cancer cases (ISUP grade group 3-5; HRPCa; N = 203) against low-risk or no PCa (LR/No PCa; N = 461)MCCC1IATPR (15.8 kb), NRP1 (44.9 kb)PHF3MID1EHBP1L1UNC79TCHP, GIT2ZNF474PKD1L2PITX1-AS1ZFPM1H1-5GGA2PCSK6MKI67ABCB6ENSG00000286069NPVFCUZD1COL15A1POMGNT2 (26.7 kb)ABCA10VWA3A

Genes (121): ZNF652, RSPO2, TBX1, DNAH11, ANXA9, MLPH, NCEH1, KDM2A, PEX14, JAZF1, MSMB, PAX9, ITGA6, HIBADH, ZMIZ1, GDF7, MAML3, CTBP2, HNF1B, MBNL1, LAMC1, CLCNKB, ZWILCH, TTC28, MYO6, APOLD1, TBPL1, USP28, CHEK2, INCENP, B3GAT1, ANO7, MMP14, UBAP2, FBRSL1, STXBP1, SLC2A4RG, DOCK2, TP53, RASSF3, ZBTB7B, SYNE2, INHBB, FGF10, MYO9B, TERT, GDNF, CCND1, SKIL, CDKN1B, AR, HOXB13, MAD1L1, FERMT2, TACC1, SIPA1L3, SHROOM2, NUF2, ARHGAP6, ADAMTSL1, PDLIM5, SUGCT, BSN, OTX1, ANGPT4, TCF7L2, TMPRSS2, WASHC3, KLK3, RFX7, CHD3, TOR1B, MDM4, GMDS, FOXP4, TTC6, VPS53, ZNF322, RAB29, MOB2, ARMC2, NEDD9, CDCA7, CRTC2, TNS3, PPFIBP2, MAT2A, NOL10, SUN2, ADGRG1, THADA, EBF2, RGS17, RNLS, PKNOX2, ZBTB38, RAD51B, GMEB2, MMP7, KRT8, BLTP3A, TRIO, HAUS6, COL23A1, SIDT1, RFX6, DAP3, STK39, POGLUT3, TAB3, TNRC6B, ITGB8, RASSF6, CTSK, GRHL1, EEFSEC, RBBP8NL, CASP8, ZBTB20, BCL2L11, BCL2
Column: 41467_2023_43726_MOESM5_ESM.xlsx-Sheet1-Unnamed_4
Caption: 45.4X coverage, filtered to represent no more than 8% non-African genetic ancestral contribution (Fig. **2**)  Supplementary Data 2

Paper: PMC10697980
